Source: Rummagene, which extracts columns of genes from supplementary tables. Genes are given as human symbols even where the study used another organism, and not in the table's order.

Genes (6): APC BAP1 CCDC170 KIF1B KRAS NOVA1
Column: MCO2-5-e70011.nxml-TABLE_1-Genes

Paper: PMC11564342
